Paper: PMC10063861
Gene lists read by software from the paper's tables and supplementary files (Rummagene). Names were converted to human gene symbols, whatever the organism studied; row order is not kept.

Column: Table_1.xlsx-multiCox-id
Caption: this risk score “riskscore”, and the coefficients for each signature gene are listed in **Supplementary Table 1**  Click here for additional data file
Genes (6): CTSA, LAMB1, PRKD1, SELL, SELP, SMPD2
